Gene lists read by software from the paper's tables and supplementary files (Rummagene). Names were converted to human gene symbols, whatever the organism studied; row order is not kept.

Genes (9): TAFA5, SYTL2, LAMB1, LAMA1, TGIF1, TNRC6A, CNBD1, AKR1C3, CTNNA2
Column: v1.xml-Table_3-Gene

Paper: PMC13663180
